Gene lists read by software from the paper's tables and supplementary files (Rummagene). Names were converted to human gene symbols, whatever the organism studied; row order is not kept.

Genes (11): AMOTL1, TFAP2E, VAV3, ASB16, KCNA10, CDK5RAP3, CCDC178, ST14, TEKT3, KBTBD7, PRR15L
Column: JBM4-6-e10602-s001.docx-2-Gene
Caption: USA. Quality control stats from the six WES analyses are detailed in Supplementary Table **S1**  Supplementary Table S1. WES control quality stats. Supplementary Table S2. Variants shared by HBM I.2, II.5 and III.1 and absent in II.1., III.2, III.3. Supplementary Table S3. Variants shared by HBM I.2 and II.5 and absent in II.1., III.2, III.3. Supplementary Table S4. Variants shared by HBM II.5 and III.1 and absent in II.1, III.2, III.3. Supplementary Table S5. Variants by HBM II.5 and absent in II.1., III.2, III.3. Supplementary Fig. S1. Pipeline filtering scheme. HSF: Human splicing finder http://umd.be/; MAF: Minor allele frequency; CADD https://cadd.gs.washington.edu/; SIFT indels https://sift.bii.a-star.edu.sg/, PROVEAN indels http://provean.jcvi.org  Click here for additional data file

Genes (9): GLIPR1L2, OR10H3, VPS13B, RAP1GAP, ADGRE5, DECR1, ERAP1, WDR41, GLI1
Column: JBM4-6-e10602-s001.docx-3-Gene

Genes (13): USP36, ZBTB21, ATG9B, PIK3R2, BPGM, FHIP2A, PLXNB2, KLRG2, NPDC1, IQCN, HMCN1, ZNF813, C1orf159
Column: JBM4-6-e10602-s001.docx-4-Gene

Paper: PMC9009133
